Paper: PMC8001254
Source: Rummagene, which extracts columns of genes from supplementary tables. Genes are given as human symbols even where the study used another organism, and not in the table's order.

Column: cancers-13-01299.nxml--Lysosomal_Ca
Caption: by some compounds, including mucolipin-specific synthetic agonists (ML-SAs) [46,47] and synthetic inhibitors ML-SIs [45] (**Table 1**)  Agonists and antagonists of TRPMLs and TPCsTRPML1TRPML2TRPML3TPC1TPC2
Genes (5): MCOLN1, MCOLN2, TPCN1, TPCN2, MCOLN3
